Paper: PMC12721125 (part 55 of 164)
Source: Rummagene, which extracts columns of genes from supplementary tables. Genes are given as human symbols even where the study used another organism, and not in the table's order.

Column: peerj-13-20467-s006.xlsx-c5_go_v2023_2_Hs_symbols-Unnamed_136
Genes (1171): CORIN, TM9SF4, DR1, RARS2, SUCLG1, CEBPG, NDUFA2, STXBP4, IL6, CYP24A1, METTL9, SLC26A11, H4C6, ATP5MF, CAMKK2, PLXND1, PDGFB, PDPK1, RPS3, OR1E1, DST, FOXL2, EPS8, MEN1, MAP2K5, P2RX3, CASQ2, TARBP1, DAPK1, IL10RB, SLC6A15, SFN, CLEC14A, RAB27B, RGS2, CD200, CELA1, PNPT1, COMP, NDUFC2-KCTD14, CYP4F2, LYPD3, ENPP1, UNG, CLDN5, GRN, BMP7, SLC25A46, IL1A, HLA-C, SEMA4B, MRE11, PPARGC1B, GPR26, ODF2L, RYR1, CTLA4, TH, FASTKD2, KIF2C, GCM1, SEMA7A, PTPRS, BMP2, PPT2, DAPK3, FOXN1, CXCL10, EIF4G1, CHRAC1, NUMB, CLN6, BTRC, PPARA, CCL21, NAMPT, CD101, KCNIP2, IL4R, GNAS, TMF1, HSPA8, STAR, AK7, GSC, GALNT15, ARL5A, SS18L1, UBR1, CDH1, WWTR1, GUCA1A, SASH1, PGAM5, ELK1, INPP5D, HAND2, BACE1, SMARCA1, SNRPB2, CDH13, CNOT9, FGF13, SCN11A, RAD50, SFI1, RBM10, GRM7, GJB6, HMGB2, SLC12A2, GTF2H5, ETS1, KHDC3L, SAXO1, FZD9, CNIH3, RP2, MAGOHB, CCND2, GABRE, DSCAM, ITGA4, BCCIP, ATM, SERPINE2, SMARCA4, CAMKK1, SLC8A3, GIP, CARD10, CGAS, PSD, BDNF, CNR1, DMPK, IL17F, RIPK2, TACR1, MAPK3, KCNAB1, IFT20, DENND5A, ATP6V1B2, IK, SMUG1, CDKN2B, TNNT2, IVNS1ABP, LEP, DRGX, NSUN6, USP30, RAP2A, CBX5, FGF4, PLCG2, HABP4, NRARP, FMO5, PTCH1, EPHA5, SPACA5, RASGRP1, DBN1, NFKBIA, HAX1, PATL2, THOC2, EPAS1, MED1, CXCL12, PTPA, BECN2, RGMA, CHST9, STC1, OPA3, STMN2, EP400, LRRN3, EXOSC1, CYBB, RAF1, CTNNA1, SLC22A13, MIF, SETD2, TGFB1, SOD3, ZNF143, PRSS22, INCENP, CD300A, TP63, PDLIM5, BCL11B, LRSAM1, EFTUD2, TMED9, ITM2A, CSNK1D, POSTN, CNN3, DAB2, OR1J4, GBF1, SPINK5, CDX4, CCDC87, AVPR1A, CXCR4, MAP3K12, PPL, GPC1, SYNC, SOX8, RPS24, IFIH1, ST6GALNAC3, IRGM, TIMM10, PCK1, HLA-G, CD58, KCNK4, PDCD11, TJP1, RPS6KA1, PUS3, COQ3, TRNT1, FIG4, RAPGEF2, CCDC13, IL10, MAFA, MTA1, CREBBP, SIX1, NR2E1, GP9, LARP6, TLR4, KDM4A, GPRC5B, ERP29, STRA6, PRMT2, ZDHHC2, MLYCD, ATP7A, CXADR, PCDH17, CEBPD, STYXL1, VPS4B, STX5, RASGRF1, ITGB1, CACNG4, SYT7, C1QBP, CD68, PDE4DIP, NHLH2, CCKBR, RPGRIP1, H2BW2, HYCC1, TPCN2, PLEK, CPE, TGFBR2, DUSP10, CBLN1, CEP72, OGFOD2, RPL3L, UEVLD, RAB38, OAS3, GABRR1, MYO19, EXOC7, LATS2, TAF7, HTR1B, ATP8A1, BPHL, SLC17A7, OBSCN, CD19, SEPTIN6, DPM1, MSH5, TBC1D20, YIPF6, CFL1, IL7R, INTS7, RAB21, MMP14, BAX, IFNL3, PNN, SIRT2, SPON2, GOT2, HS2ST1, GSK3B, SLAIN2, COL2A1, SLAMF1, XPC, EDA, MAP1B, CNTD1, PINK1, CAP1, EEF1A1, IL33, FAAH, CD4, GUCY1A1, IL1B, HYAL3, PLAA, LTBP2, HRH3, MPL, CHMP4B, ARF1, CACNA1C, CELA2A, ITGB2, DPP4, ZBTB7A, C4B, POLE2, YBX1, DLX5, CSNK2A1, PRDM1, IL36RN, FABP1, NTF4, MED28, DICER1, MECP2, UBXN6, CRTAM, EPHA3, IRX3, ARL8B, CDC14C, MGAT4B, CBLB, EDC3, GYS1, MSRA, NLRP12, IFNA4, CSPG4, SMURF1, GRIK1, TAOK1, ORMDL2, NSF, GOLPH3, UVRAG, IL4, PRKCE, ATP1B4, FBXL15, ARMCX6, CDKN1C, MYD88, LILRA5, GNA12, MYL7, SCNN1G, SREBF1, C20orf173, TRIM22, USP17L24, RBFOX1, FMO2, NFE2L2, CRY1, SSBP3, RNF169, TREM2, WNT11, PLA2G1B, TPBGL, HSD17B4, GRIN2B, LMO3, GATA1, CRB2, SMARCC1, DDX54, SYF2, SPEM3, MMS19, NDFIP1, GPX1, WFIKKN1, ALOX15, NR2C1, SLPI, COG8, KIF9, NOD1, LGMN, NR5A2, KLHL20, FOXD1, INPP5K, SLC6A3, ERCC8, SHANK3, OR2AE1, LTC4S, F3, POP1, RGCC, GPC3, LTF, PTPRK, RNF113A, PRKD2, ZNF830, ZDHHC5, PNPLA2, TYRO3, CLDN4, MEGF9, MRPL55, PRNP, LPCAT3, CPLX2, KRT17, CNIH2, MFAP3, SLC25A22, HMX2, BEST1, GATA5, BIN1, TRH, SLC75A1, SEC24A, STARD3, SLC9A4, PREB, CCL3, CHML, LMNA, ITPKB, KCTD7, CD300LF, GABRB1, MYH9, PDE4D, RMDN3, SELENON, RAP1A, PIBF1, DLG1, CCL17, KPNA1, CD3G, FER, HDAC1, HPSE2, P2RX4, SLC2A10, FGL1, CDK13, STK3, SLC28A3, SHTN1, KIF14, PTPN9, FCGR3A, LSG1, SPRED1, RNF19A, PIGQ, CDKN2A, BAG6, WNK1, GPER1, CD163, SIGLEC14, NUP98, DLGAP5, SDC4, TRIM15, CLK3, FGFBP1, HIPK2, OPA1, PGP, SAMHD1, BMP5, MAFB, NRP2, CHTOP, TRIM36, PC, MIDN, S100B, CORO1C, TRPC3, GPR65, GPN2, CYP2C8, CAPZB, VIM, RBX1, CKS2, SESN2, SRC, RPL10, HAPLN2, SLC6A14, AKT2, CACNA1E, TNKS, DMGDH, CDKN1A, CD177, SCARB1, PRMT1, B9D2, ITGAV, NR0B1, ATP5MC2, PLA2G6, RGR, CTDSPL, SCN10A, JCHAIN, IDO1, MAPRE1, CLSPN, PHF2, FAF1, ARL6IP5, MEX3B, C2CD2L, LEPR, SASS6, KRTAP21-1, PSD4, HLA-DQA1, FBXO38, PRKCZ, TACSTD2, QNG1, DRD2, CRHR1, SACM1L, CHRM2, SERPINA11, DGKZ, NME1, SEC13, JAK2, YES1, PSEN1, HIVEP3, HSP90AA1, MPIG6B, PKIB, MAPK1, RB1, COXFA4L3, DENND3, TAGAP, EYA1, MPV17, IFT52, IL17RD, CCNG2, FMR1, REN, UCN, CTNNA2, SLC9D1, CLN5, DNAJB9, NCAPG, CADPS, CAMSAP3, HSPA1B, LLGL1, PDCD6IP, DSTN, DDX18, SLC7A4, DISC1, GALNT16, LNPK, MYO1D, SART1, RAB13, EP300, P3R3URF, DYNLT3, SDCBP, GPLD1, LILRB1, IPO7, UPB1, CHFR, SELENOK, UQCC3, FZD4, RPS6KB2, CCL16, CTSB, BIRC2, PBXIP1, MYOC, IRS2, CDC6, CEP83, FKRP, HCN1, MDFIC, CDHR4, HIF1A, KCNK17, LPGAT1, FOXF1, LIG3, DDX3X, ARHGEF19, GFER, SBDS, FOXA1, TTK, DDT, STRADB, PLXNA3, FMN2, ZDHHC9, NEUROD1, ICOSLG, YTHDC2, EMILIN1, RELCH, PLA2G4F, UGT1A8, RAB3D, MAPK7, PRKAA2, FBXO7, EIF3E, ZFPM2, CDH3, BCL2L10, EGFR, POPDC1, SYMPK, CDH6, PYCARD, PKM, TWF1, CASP6, KCNH5, GRIA1, PRDM7, IREB2, F2RL3, BORCS8-MEF2B, CDK6, FMOD, FANCG, TBC1D7, BRCA1, SLC26A4, BDKRB2, GAL3ST4, CCR6, CD8A, ZCWPW1, THBS1, TYK2, CD40LG, TSPYL4, USP5, PHKA1, CAV2, INHBB, IL21, TRPM4, ZRANB3, CDK5R1, EIPR1, SKOR2, RTCB, GABBR2, CNTNAP2, RAB35, CCDC187, TMEM102, SMN2, FYN, FSCN1, TWIST1, RIMS2, SSH3, ATP8A2, LILRA2, SRF, IL2, TRPV4, PTPN22, RYBP, HERPUD1, PIN1, DNAJC1, CAMP, SETX, SLC34A2, AVP, INVS, ECSIT, NRP1, AUP1, CNR2, MT1F, CYB561, LYN, TCAF2, EFNB3, MOGS, LHB, BMP15, NODAL, RAD17, LCE3D, CYFIP2, PXDNL, PLOD3, NUDT8, FOXN3, PARP1, IFT56, SLC29A2, MTCH2, GSTP1, MNAT1, MPC2, TNFSF11, GRIA3, NR1H3, CNTN1, DCTN5, TMEM175, DAZ4, ATP6V1H, MYO9A, SYT4, RPS13, NDUFB4, PTGIR, NKX2-1, KCNJ8, PDGFA, GALNT1, GP1BA, GABRA4, HES3, FGF10, RORA, TSLIG3B, PAIP2, KLRC2, SLC6A9, UNC13D, RBM15B, WDR47, NME2, INCA1, LILRB2, MAN2A2, CAMKV, CACNA1A, CNTNAP1, NOG, SPINK13, TBK1, DCDC2, CCR3, CD74, CA9, IMPA1, MIOS, SLC22A6, TIGAR, OR10AD1, PRKCB, HLA-DMA, SLC4A7, CSH1, CBX2, PINX1, GRK2, KLRC4, MAPK9, PDCD1LG2, KIF22, GIT1, PLK3, SUN1, TNFRSF1A, HLA-DRB1, CYP1B1, MYO18A, GCDH, CHRFAM7A, CYP2C9, NIN, WNT5A, CDH23, ATRX, CD36, CDK7, KCNC4, ME2, BCAR1, FGGY, ECSCR, EXT1, LIPG, VAMP8, TBX21, PLAC8, ATP6V1D, CARD8, VPS26A, PRKACA, PCP2, QKI, ERAP1, CCNO, CAPN2, CEP162, SFRP2, TP53BP1, DBH, CYCS, CAMK1D, SEMA3A, GDF9, CD33, FLRT3, FREM1, SLCO1B3, DDX41, CENPF, SPIN2B, DPEP1, ATP23, FHL1, SLC1A6, MKS1, EDN1, PSEN2, WASL, STUB1, LDLR, IFNG, EIF4A3, ATG13, SNTA1, IQGAP2, CX3CL1, BIRC6, CRYAA, NTNG2, HLA-DRB5, DXO, HMGB1, KLRC4-KLRK1, TP53, SLC39A5, KCNE1, SIGIRR, AMDHD2, CSRP3, MTHFD1, PLA2G3, BTG2, PTPN1, SZT2, HECW2, PCK2, PGAM4, TMOD1, CCT8, SLC39A10, CAV1, CD99, CHAF1B, CNP, TSPAN13, MADCAM1, FGF9, PRKAA1, DCLK3, TELO2, TNFSF14, SLC45A2, FGF2, XRCC5, TFIP11, PHC3, HS3ST3A1, ARG1, CD302, SHH, MTMR9, PPT1, PTTG1, CTBP2, MAGEL2, BRAF, TMED2, EIF4E, CLIP1, AXIN2, HYAL1, SMPD1, PSMC4, STOM, PPP4R3B, CLTRN, OCLN, ST3GAL1, IMMP2L, TTYH1, TRERF1, MAPRE2, KCNE3, IGF1R, ZNF326, CLDN19, BCL6, TRIM65, TICAM1, ILDR2, FADS1, LRTM2, CHP1, ENDOG, CDY2A, CLPP, BRD7, SMAD7, MAP4, DYNC1H1, CXCL13, PDGFRA, RELA, S1PR1, CATSPERD, CD27, SMPD3, UGT2B11, KIRREL3, VEGFA, PTTG1IP, CAMK2A, STX10, PIK3CG, CALR, SLC9A3, PRSS55, AURKB, GRB2, GCLC, PGLYRP1, SPTLC2, TMPRSS2, CAV3, SNX13, ATP4A, IFI16, LOC102724560, EBF2, CTNNB1, SPTLC1, RECK, CCL14, VAMP3, BMP6, H4C1, COXFA4, PAFAH1B1, TNXB, NBN, NDUFA9, EDNRA, FERMT1, ASPSCR1, CFAP206, MTOR, MAG, CTSL, GBA2, SCRIB, IFI30, NAA50, RASSF10, DAXX, CLU, CCDC117, ZFYVE16, CHEK1, DNAAF5, SLC37A4, NAPA, CLDN17, PEX2, PTH1R, UFL1, PTGDS, EPHA8, GLP2R, EPHB2, EHD1, CHMP2B, SLC6A11, KLF9, DEFB103A, HUWE1, AHCYL1, PDGFRB, CCT5, DOCK2, SOSTDC1, TCF21, ALDH1A3, USP7, FXYD1, BBS4, CUL4A, PIGT, NDP, CUX2, LOC102724159, KCNS1, SLC6A20, EGR3, ITGB6, PIK3R2, PARD3, PXN, PRKAG3, TNN, NOA1, ATP2B4, BLM, NECAP2, ELOVL2, PPP3CB, FETUB, PARK7, PJVK, MOAP1, RUVBL2, LRRK1, MYF6, HOMER1, MIA2, LLGL2, RBPMS2, ERN1, DNAJA1, LIN28B, CHRD, OR2G6, PSMC5, BRSK2, RAD9B, SLC38A2, EZR, PLA2G4B, BABAM2, CIMIP2B, TNIP1, GATA2, UBQLN2, EDN2, DLG5, CCDC141, HFE, ARL4C, CFAP221, CGGBP1, BCO2, PCDHGA5, PRMT6, EIF4ENIF1, EMD, MGST3, ENTPD2, SOS1, GNAT1, PNPLA6, CYSLTR1, FEN1, FKBP4, ATP6V1E1, UBXN2B, TNF, MMP23B, IL21R, LAMA5, PKN1, NAIP, TP53INP1, PCNA, LIPA, CD1D, EXO5, MTMR3, CHRNE, PDE5A, MICOS10-NBL1, CFAP95, ITGB3, KNSTRN, GNMT, SPR, CDH5, LARGE1, PIK3CA, MALT1, CACNB1, SIRT6, DAZ3, TDRD7, IL18, DGKG, NLRP10, MYOCD, DERA, TLR9, MAPKAPK5, PLOD2, DLL1, PIK3C2B, NCK2, TRIM21, GPR119, KHDC1L, COPS9, DCHS1, PLA2G12A, KIF23, CDC73, SCAMP5, JADE1

Column: peerj-13-20467-s006.xlsx-c5_go_v2023_2_Hs_symbols-Unnamed_137
Genes (1174): PPT2, REG4, TMED3, CDKN2B, TTN, GAS6, GNAI1, HSPA1A, SLC12A3, EDAR, RHOA, GRIA4, KCTD8, KCNH6, BAG4, DAB2IP, ITGAX, PCYT1A, CD36, COL3A1, TACR1, PHPT1, BIRC3, PDCD6, HTR2B, EIF4E, IL2, CCNH, IRF1, INCENP, GLTP, FMR1, CHD3, UBAC2, MTDH, EIF2AK3, MOV10, NTHL1, THBS4, MRPL57, FGFR2, CGN, CHRDL1, CALCA, CD6, DCAF1, PCNA, FGF11, FKBP15, BST1, SMARCA2, SHTN1, PSD2, KLRC4-KLRK1, ME1, SH3YL1, IFT57, CHMP4A, GRM5, IMPA2, FMNL1, TTYH2, XRCC6, GATA3, SIX3, REST, ZSCAN4, FAM156A, STARD3NL, SETD9, CTSK, PDK2, RBM24, SLC6A5, FOXF1, GRK3, CYB561A3, FOXC1, CD14, DPP4, TNF, VAMP8, UGT2B15, TDRKH, GPR3, PITX1, RPGRIP1L, PDCD6IP, TREX1, KCNK5, KIF18A, LSM14A, IFNA1, TBKBP1, NSFL1C, TFB1M, CDK20, ZNF207, NDUFA13, SLC34A3, PNPLA7, KIR2DL3, MZT1, PAPPA2, HCN2, STRIT1, JAK3, ID1, IL27RA, PTK2B, EGR1, IFNG, KDM4A, DNAL4, FOXO1, PELO, DPM2, WNT7A, SCAP, TXK, STK4, CCNP, CHUK, BCAR1, CD48, KLHL21, TLR6, VPS26C, SP100, UBR2, PTGS2, CAPN3, RAN, GALNT1, CACNA1G, NFKBID, HES5, EYA2, KMT5B, RPS14, HLA-DPA1, SPRED1, SPPL2C, MC4R, COL5A1, CLEC14A, PHKA2, GPR27, LTA, LZTS1, PLA2G4A, PDE5A, HEYL, NSUN7, PLP1, ATP5MC3, FUT1, CORO1A, SNRPD2, BAD, ZDHHC20, DCANP1, UCP1, IFNA5, CXCL11, PRKCD, OCRL, CNIH3, DBNL, OXSR1, ATP5F1A, FIGNL1, MLH1, PTPN22, CDY2B, EIF4G1, TTBK1, BCHE, CBR3, CCDC136, MED29, DHFR, DAPL1, CNN2, ARK2C, TNFRSF11A, GPR155, BMP4, PLA2G12B, FCHO1, TRPV5, KNTC1, CELSR1, LRRK2, STC2, CHCHD6, KIF13A, RAB41, HAO1, PDGFRA, VIM, STX16, SCN10A, NR4A3, PSMC5, OR2AG1, HOMER1, DNAJB2, FZD1, SHLD1, GYS2, ITIH1, MTNR1B, PLCL1, CD38, SOX10, DEFA1, CENATAC, IMMP1L, CCDC181, IL6, ARL5B, SEMA4C, KDR, CD209, GTF2A1, PHKG2, KANK2, CCR4, SUZ12, CHPT1, FERMT2, CDKN2A, RIGI, WFIKKN2, UBR5, RBM8A, GCM2, GADD45A, KCNA3, CAMP, EIF3H, JAK2, CTSS, DDX46, FOXL1, PLCG1, GUCA1B, NCK1, IFT172, MAPK8, PHF13, STX6, POU4F2, KCNAB2, STC1, MAP3K13, DAZ4, NAPB, PDGFRB, CAMKK2, DOCK10, MYO18B, CDC50A, SFRP1, IL2RB, RNF19B, CLIP3, HK2, NDUFA1, FANCM, SLC39A6, CCL15, ARHGEF5, CTNNA3, FXYD5, CD4, NTSR1, CD33, MTLN, CEACAM1, HGF, GABRA5, DEF6, DNM1L, SMAD1, HMGB1, LIME1, DDX3X, CYFIP1, ARNT, CDH3, SLC25A5, INKA1, GFI1, NOD2, ELOB, NCAPG2, USP9X, FHL2, MYO1E, ATP2A3, CD80, SMC1A, RASGRP1, DNAAF6, MGAT4C, BEST1, SUCLA2, SLC26A5, CXCL17, MGMT, BBC3, CSNK2B, LDLRAP1, FLCN, CDKN2D, ILF3, FADS2, AUTS2, SYT8, CCL17, PCDHGA6, HRG, TRPM4, CXCL10, SLC29A3, SCD, PABPC1, MTHFD1L, BMPR2, NDNF, DNMT3A, SERPINA12, SLC6A12, TOP2A, PTN, CRHBP, CCL1, CR1, POLE3, PMF1, HLA-DRB3, ENDOG, TRIM31, CD226, CNTN1, CAV3, COL13A1, PKD2, RCC1L, OPN1LW, IL19, PDX1, SLC44A4, GBA3, GSN, MET, CLDN4, PIK3C3, ERP29, PLXNB1, ISL1, AXL, SIRT2, SASH3, BARD1, CAPG, HYCC2, NFE2L2, CCT8, MTX1, TMPRSS4, IL10, SEMA3B, ATP7A, BMF, PINK1, SGPL1, CHMP1A, EIF5, NDUFS1, CCAR2, PSEN2, CACNG5, LILRB4, SORCS2, SLAMF1, RASA4, SIGLEC5, TBK1, PECAM1, NHERF1, SEH1L, MPV17L, RELN, CX3CL1, C4BPA, HBP1, NRAS, VIL1, YIPF7, CYP4V2, AZIN1, KIF25, TMED2, THY1, FKTN, CYFIP2, BDH2, IL37, CMPK1, FEZF1, PLCG2, GREM1, RAMP2, ELOVL3, KLHL42, MAPK14, TAF2, MAN2B1, CPLX3, CNOT9, ARG2, LAX1, GPSM2, H3-3A, RAB3GAP1, CXCL16, PRKACA, IFNB1, F11R, NUDT4, PGLYRP2, ATP5MG, PSME3IP1, TKT, ZSCAN21, HS3ST3A1, ORM1, FKBP1B, ARHGEF2, FARS2, WNT5A, TICAM1, NR2E1, VNN1, HLA-DQA2, PIGS, SMURF1, PIAS1, HDAC5, CARD14, VAMP7, DDIT3, PTGES2, CAD, LIG4, FABP1, MTBP, RPL10A, FBXO39, OR2H1, PARP14, GCLM, DEFB103B, COASY, KLF2, TRAF6, OGFOD3, SPTLC2, TRDN, DOCK8, RFWD3, CCL18, H2BC1, BLOC1S1, SFRP4, C1QA, SLCO1B3-SLCO1B7, IL12A, PDE9A, ITGB3, SLC35D4, ATPSCKMT, PHF1, ESAM, CSNK1A1, MTAP, TIMM10B, USP36, LONP2, DUSP10, NAAA, BMPR1A, HDAC3, ZIC3, INPP5K, ITPR1, MAGEA3, ST14, PKD1, CPNE1, ATG3, ATP2C2, CYP2D6, P2RX4, SLC6A15, CDKN1B, SLC9A5, KCNJ10, PTCH1, XBP1, MADCAM1, RER1, GLA, GPN3, PGM5, F2, DIMT1, BCL2L11, TUT1, PSMC6, FOXJ1, CCL5, NDUFA3, GUCY1A2, CDC20, EYA1, CDK9, HK1, SIK1, NSG1, IL1B, SVIL, MTMR4, MYH6, IFT46, VTN, SNCA, CDH10, BMP2, CARD9, VEGFA, FMO4, NR1D1, HSP90AB1, TRAPPC11, CAMLG, SF3A2, SLC2A14, PNPLA3, PRKD1, MT1G, LDLRAD4, SCN4A, RNF8, BMP6, TPR, CAPN1, MFHAS1, BRINP1, PDLIM7, SCNM1, MIA3, PDGFB, PTEN, SETMAR, TNS2, GAL, ELMO2, LMOD1, CROT, EPG5, PIK3C2G, DLG5, CTDSPL2, TRPV1, SNAP23, COQ4, LCE3E, CD200, EGFR, SHARPIN, MMP24, CLDN3, SLC22A2, SEPTIN7, HBEGF, FGF10, PTPRA, SOD1, CD99L2, LEF1, BPTF, DUSP16, TNFSF18, EDNRA, GLI1, ELANE, LTBP4, PTGES3, NLRP3, CDIPT, PRKCZ, SIX4, SPRED2, PAK1, UQCC2, IL4I1, BRMS1, EBF3, ILDR1, ATP2A1, NAA60, CIMIP2C, TNFRSF1B, GBX2, SLC39A10, ARMC10, RAB34, C2CD5, PMS2, NOB1, EPC1, LYN, PRDM9, DENND4A, FGG, CDC73, FADD, ERAP2, GPLD1, COQ8B, EMD, ATP6V1F, DAZL, ATP7B, CTNNB1, GSDMD, CAMK2A, ALDH1L2, CGAS, CHSY1, PFN1, XRCC3, CEP83, CDCA2, MUS81, FSHB, BCL2, TP63, OR1K1, DHDH, UEVLD, ECT2, EPHA4, PPEF1, POP4, PCK2, PAX2, CACNB2, H4C8, SPTLC1, PPP3CA, INHBA, IL18, PRKAR1A, IPO8, GPC3, ISCU, SCN2B, NDUFB5, NTN1, SPACA5B, PSENEN, ST6GALNAC4, TRIP4, DDR1, FGFR1, NRP2, PGK2, TRIM68, PRMT7, OR1E2, MAP1S, PTPN1, PLXNA1, SLC29A1, CBX6, GSK3A, C1QL4, SDCCAG8, LSR, H4C11, SLC22A7, TPD52L1, SLC25A46, SLC1A2, DENND5B, ENTPD3, PHLPP1, CPAP, PCK1, IL20, COX7B2, RIMS3, FKBP1A, GOT1, STARD4, CDH15, PIGU, DDI2, RAD50, GRIK2, ARMS2, CSH2, AK8, KIF23, CATSPERE, TF, SLC11A1, EPO, CD84, ARL4D, SLC2A2, TBX2, NRCAM, CACNA1F, EXOC8, PITPNM1, PHYH, CACNA1B, ROR2, RABGEF1, INTS8, EFEMP2, B2M, RNF185, PARD3B, PPP4R3C, IGFBP2, VAMP2, ATP8A2, SHH, TAF7L, MAP2K4, UBE2B, YY1, RACGAP1, BCR, MFSD2A, CRIP1, KLRK1, LAPTM4B, HDAC2, SOX9, TRIM25, SPTLC3, CEBPA, ENTPD4, NRTN, MYZAP, ZNF366, KREMEN1, GCLC, SOX11, DGKH, HNRNPA0, SLC39A5, DRP2, PELI1, IWS1, CHRNG, CDKN1A, CDON, VCP, TRIP11, POMGNT1, ELMO1, GATA2, CDHR5, RGCC, TRPM5, AVEN, PPIE, SCARF1, SETD6, RGS9, ECSCR, SLC9A1, MAPK1, GNAT2, ME3, KCNS2, CCL24, ROCK2, SNX14, FOXO3, TBCD, CUL4B, PTPN6, SECTM1, SLC24A1, RGS14, SLC7A5, SAP18, SEPTIN1, GNA13, KCNK2, CLSPN, HYAL2, HLF, BCAR3, BIRC7, REP15, IL12B, SMARCB1, HRC, ERP44, KIF20B, CLK4, GPCPD1, ITPKC, DVL1, PASD1, TOB1, MIS12, HLA-E, EPHA8, FGF7, KMT2A, KCNRG, AWAT1, H6PD, SLC8A1, FCGR2B, DMC1, CCIN, RGS2, TNFSF15, TFPT, GP1BB, STX3, HS3ST3B1, HMGB2, PHF8, DLG4, CBLC, GIT1, CDK5R2, CDH7, CCR7, SYNM, PDGFD, RACK1, NCKAP1L, MNAT1, EIF4G2, CTBP1, USP20, MAP7, CASR, CHRM3, MYSM1, TMEM135, TPGS1, SYBU, DLX6, KRTAP21-2, BRCA1, AHCYL2, GNAT1, GPATCH3, CCDC39, DLG1, MTF2, SBNO2, ITGB2, F2RL1, PLPP3, RCHY1, DLGAP5, ETS2, GATA6, CBFA2T3, NCF2, CDC42, LYVE1, ZNF512B, CUL7, HAPLN3, PUS7, CLOCK, ALOX15B, DRAP1, PIP5K1A, LY86, SYNC, GSK3B, TRIM28, CASP3, CLPX, VAMP1, CHMP4C, SIX1, SLC26A3, CRY2, PRMT2, UGDH, ATF2, GABRB2, RORC, C1QBP, TRPV4, CD163L1, PDLIM1, F10, MEGF11, CYGB, CFL2, WNT3, GRAMD4, CIB1, DNAJA3, RAB3A, NF2, SH3GL2, TRIM11, EDC4, CLU, SLC39A12, SLC26A2, MYO1A, PDIA5, KCNK18, ORAI1, CRYAB, GDF3, TUNAR, USP17L3, UGT1A9, C6orf52, FBXO5, EDN1, EIF1, GRIN2C, STK11, RPGR, STRADB, RAPGEF3, FXYD2, TENM1, COA8, CHODL, P2RY12, CARD10, SFPQ, SAXO2, ING2, RREB1, TJP2, WNK2, CARMIL1, CISH, DDX20, SIRT6, ATN1, MAP2K6, TRPM2, GDI1, DDX60, LRP1, FGF8, SFRP2, STAT5B, BAK1, MARK1, AKT3, TRIM27, CDK1, INHA, SUN2, DEAF1, LARGE2, RAB39A, LRRTM1, EPS8, TAX1BP3, NDUFAB1, SYNPO, FBXL16, GJB2, TMEM39A, MRAP, CYP2R1, CNTN2, MTOR, RNF207, SLC4A8, MSX1, TSPYL5, FASTKD3, GP1BA, GABRR2, E4F1, UBQLN1, RSAD1, VPS51, MPC2, CNTNAP2, GALNT17, PYCARD, SLC2A10, MSH6, LILRA3, GIPC1, CDK5RAP3, PKP1, CNTF, GTF3A, HTR2A, VPS54, DCTN6, DSTN, GPT, PTTG2, WNT4, SLC45A3, CPA3, MFN1, KLRC3, THOC3, TACR2, DSCAM, NUDT9, TNIP1, CCDC120, EPRS1, PRKAA2, RPL4, VEGFB, CYB561, IL34, CA9, INSL3, HLA-DMB, NOTCH1, CTNNBIP1, PRDX6, SLC6A16, CCDC61, PRSS23, CYP26A1, SHROOM2, RPS3A, MYH9, IL4, KHDRBS1, TBCK, EHD2, IL23A, PLOD3, INSR, EXOSC10, PKIG, TUBA1A, HMGA2, MALT1, EP300, PRDX2, LSS, ESCO1, STX4, KLRD1, KLF4, POLR2G, CD274, CEP89, TIGIT, LPCAT3, ORMDL3, HSD17B6, NOL3, MTCL1, LYPLA1, SMAD7, HP, DYNC1LI1, WNT6, TGFB2, MDM2, SPIN3, HSPD1, RPS6KA3, YBX3, CFAP43, PPARGC1A, MYL9, PLCD4, NFKBIZ, PLA2G4C, CLNK, NEUROD1, PLCB1, RTN4R, BMP7, ECE1, FOXO4, EXT2, CRKL, BECN1, BRAP, RTRAF, SREBF2, CLN5, ZDHHC7, CD40, RPS6, PLEKHG2, GTPBP4, SUCLG2, DLL1, NTRK1, NKX2-2, CTNNA1, CYP2C9, NOS3, TAC4, KCNE1, LPL, EPB41L5, KRT2, CMC4, PRXL2C, RPS3, BEST2, SLC9A6, DNAJC15, PCDHB10, CORO1C, AMT, HMGN3, DAPK2, TRPC1, CFAP221, NOG, TFAP2B, PRELP, CEP164, RPUSD3, THBS1, CD47, LEPROT, LOX, DCDC2B, PURA, PML, NKX2-1, CHRNA1, GABRG1, FFAR3, ERG, ITCH, PTH, MNDA, CCNG1, KCNN2, OR10AG1, C12orf43, RHOT1, MPDU1, LGMN, FOXA1

Column: peerj-13-20467-s006.xlsx-c5_go_v2023_2_Hs_symbols-Unnamed_138
Genes (1167): HK1, FOXO1, GPAM, CEACAM1, CALCR, CBL, CLCF1, PPEF2, ORM2, TRIM38, GATA3, P2RX2, JAK2, FADD, SLC4A9, DCAF10, SCN9A, GRIK3, RGN, RPS4X, USP50, HS3ST3B1, XRRA1, GPR68, GREM1, MEFV, FMNL2, UCN, ZFYVE19, TPD52L1, CDC73, ESAM, SLAMF8, SCN11A, LHX1, FBXL17, HDAC2, NDFIP1, H3-3A, PGR, EBF4, SMAD6, SMO, JAM3, RAN, CNOT4, HLA-G, LATS1, FASTKD5, NAV3, TERB2, PHF23, GCDH, PSMC6, IFNG, CD74, SHARPIN, FBXO4, SCNN1B, ERCC6, CST7, EPHA2, HTR2A, COPS8, TSPYL2, TRIM3, RTN4R, HNRNPA1, COL4A1, ATP6V1H, SOD1, PTPN23, ASAH2, SRI, MAP2, GRID1, CSTF2, IL12B, RIPK2, WNT5A, OGA, IGF2R, CCL18, FOXA2, PRELP, PIKFYVE, NDUFA10, MRPL58, PIBF1, DENND6A, SLC6A6, NFKBIZ, HDAC9, CMYA5, MPDZ, GRK4, KIF20B, PASK, FOXB1, TRIAP1, RPL10L, CHMP1A, SPIN4, STAT1, UFM1, MT1H, TNFSF11, SLC1A6, PKIA, CMA1, RPTOR, M6PR, RMND1, MLST8, L3MBTL1, SFRP1, MAD2L2, MAN2B2, IL12RB1, CYP46A1, NKX3-1, G6PC1, MON2, CAMK2B, JMY, WNT9B, FZD3, MLIP, TNFAIP3, MYL12A, CYP2S1, CRP, CASP7, C4BPB, OR10C1, CORO1A, DAGLA, HBA1, PLA2G1B, TICAM2, HMGN1, INSL3, MTNR1B, PAK2, SLC9A1, TRAF2, PHLPP2, CCDC88A, HLA-DPB1, PCDHB11, FHL3, MTM1, MARCHF1, KCNK6, UPB1, KLRK1, PRSS27, CDX1, LRP2, DPP4, PCYT1A, LILRA4, DEFB104A, PABPN1L, TUT4, TOLLIP, PNPLA8, EIF5B, NF1, WNT11, GPR119, MUL1, DOCK11, CBX7, DUSP22, BCL11A, PRMT5, TJP3, C1QTNF3, TRPV6, D2HGDH, USP17L4, KIF23, PLCB3, S100A8, KHSRP, CDS1, MAGT1, EPRS1, DCDC2C, VEGFC, GAPVD1, SCT, GP5, NLRP6, PSMF1, CHRAC1, KIF24, KCNS1, TINF2, CTBP2, CYFIP2, AZIN2, NUCLEOLIN, CALB1, LMOD2, PEG10, DNHD1, FGL1, HDAC7, CUL5, MXD3, PDZD11, SP1, PAPOLA, SFR1, AK9, PADI2, IL38, GPX1, SMAD2, CCDC28B, NUMB, MASP1, GLTPD2, NR1D1, TP53, CCDC57, CDCA5, GRIN2D, TOM1, PPIH, POLB, COXFA4, F11, EIF4EBP2, FCGR3B, RPA2, DLD, TLR2, YWHAH, NKX6-1, MPC1, DMXL2, CBFA2T3, DAND5, GABRR3, HNRNPUL1, ZBTB7A, PTPRB, ARHGEF25, MISP, GRIN1, PTH1R, LCAT, ATP5ME, MYC, PEF1, AWAT2, RHOXF1, KCNH7, CTSD, CD59, CDH5, GNB1, CR1L, CARMIL2, EIF4G2, AFG2A, ST6GALNAC6, TBX20, ARL5A, VAMP2, GOLGA5, DSCAM, NHEJ1, DNAJC30, MYO19, PPP4R4, SLC26A4, TTYH3, TAOK1, CAB39, ESCO2, INPP5K, FKBP1B, RHOA, PELI1, TP63, CACNA1G, CATSPERG, OSR1, PRG2, NCOR1, PUM1, CNTNAP2, FGFR3, IFNA6, SLC17A8, WNT10B, BMPR1B, BEST3, SLC30A8, EEF1AKMT4-ECE2, MUC1, OPTN, CHMP4B, DPM3, CDH23, TGFBR1, DENND1B, NME3, FGF12, HAS1, SAP30, CRELD1, SLC6A17, NEFL, UGT2B17, F2RL1, RPGRIP1L, LAMP1, SHTN1, TFB2M, CSRNP1, EPAS1, GNAI2, IL23R, IL17F, PIGT, L1CAM, CLP1, DUSP19, BMAL1, CDH8, FXYD3, SRSF3, MYO18A, TRAPPC12, SLC22A3, KCTD9, INSR, GIT2, CD84, ATG5, NOTCH1, STOX2, FZD4, IGF1, HIF1A, CELSR2, NR1H4, BTRC, FCN1, CDC42, SYNM, ATP5IF1, CTNNBIP1, BAZ1A, EXOSC2, PCK2, DSCAML1, KCNA5, PICK1, CLIC1, PDPK1, BMP3, MSX1, NCF4, MYH7, NREP, GATA4, SLC9A6, IPO5, PARP3, FLT1, SGMS2, SOD2, EPHA7, RPS15, GSK3A, CCL19, DAPK3, RMDN1, COX19, DUSP6, BARD1, ESD, SLC46A2, TM7SF3, CITED1, MED1, RPL22, KLHL12, MTMR6, NEUROG1, FAM156B, ITGB2, CD2AP, GDI1, RBM46, HSP90AA1, KIT, RABL3, PTGES3, NTRK2, HCN3, STC2, GUCY1B1, PEX10, DNER, MTERF4, CDC20B, DOC2A, IL19, PNPLA4, PFKFB1, VAMP8, CFAP298, CDC50B, IL2RB, ARMH4, GDF7, TACR1, TRPC3, TOP2B, TMEM14A, PCK1, SNX18, RIMS4, DUSP1, FBXW11, MAP3K20, IL20, GCLM, EFNB2, INHBB, BLOC1S2, GPR137, LONP1, SLA2, NFYC, TREX1, RHOT2, MS4A1, SDHC, CDK2, CTR9, BCAP31, IGFBP7, HAPLN4, PI16, SPTLC2, IL4R, RAB6A, CXCL13, RAC3, NLK, PFN2, CDO1, SUCLG1, TJP1, RAPGEF4, CD22, GNAT1, HLA-F, EMP2, MIF, PSMD10, USE1, HDAC5, ROBO1, LRFN5, MEIS1, CDKN2C, SLC1A5, GSS, EPHA5, CIITA, CFAP44, HSPA1A, NTMT1, UQCC3, GPT2, HSD17B7, ALDH18A1, CD244, NDUFB6, CAT, SAV1, KMT5B, PRMT8, MTX2, MCF2, PPP3CA, ZDHHC21, PTK2B, GALR1, BRPF1, C1QA, LITAF, TBCD, RTRAF, BOK, DCC, MYO1B, DHFR, BNIP3, PTPRT, ERBB2, SYK, EVL, SERPINA2, HMGB2, CD5, NCAPH, SIX2, CCDC182, TLR9, C3, PSEN1, OGG1, MED30, PSD3, SLC2A2, GBX1, MYF5, TEP1, KRTAP21-3, MAPK3, PPP1CA, MRAP2, ARSB, PRKCH, ERCC1, IL20RA, BRI3BP, TDRD7, RPS6KB1, THOC5, BAIAP2, PTK2, ATP2A2, REV1, CHRNA1, PPP1CC, RAC1, CCNI, CYP26B1, NAP1L1, YTHDF1, CUX1, RHBDD1, CLIC4, LBP, VAMP7, HDAC4, PRKCA, FES, CSNK1D, EEF1A2, AVIL, CREB3L4, DES, CDH11, FHL1, SYNE2, IRF4, ZDHHC8, LEF1, EXTL1, STAT3, CACNA1C, EIF4E2, DIS3, LIMK1, GGNBP2, SPACA6, CDK7, SKOR2, VPS52, PCNT, STIL, TPX2, CASP2, GIGYF2, EIF4G3, HES6, CXCL17, VNN2, CNTN2, COL17A1, PIK3C3, SLC22A4, STX5, IFNA10, SSH1, PIK3CA, MACO1, PPM1D, PCDHGA7, CTSH, CHEK2, SF1, CFAP58, FUT6, SLC29A4, PELP1, DAB2, MARCHF7, GSPT1, STK11, TRPM4, EDN2, SENP2, IRS2, PPARG, XIAP, EZR, LPIN1, PAPSS2, COG7, CCDC39, CDSN, LTBP3, TMEM59L, CCDC66, CACYBP, YAP1, EIF1AD, NGLY1, UBE2C, ZMIZ1, HSPA1B, SPRED3, NSUN2, ETV2, KCNQ5, LOXL2, PLK1, PUS7L, CASP8, PRKCB, ATP4A, MFN2, TYK2, CEBPB, H3-3B, STOML1, SLC2A10, SLC13A1, RGCC, PHGDH, PLXNA3, SLC22A14, RASSF2, MCU, ALDH3A1, KCNQ1, SCN5A, CHRM4, EIF3E, RCC2, TTF1, CAPRIN2, HS3ST5, STAR, PRKD2, ENTPD4, CHMP7, HHEX, SLC7A1, IL6R, TUBD1, MPV17L2, KCNK2, SEMA3C, FCGR3A, RFTN1, CDKN1C, RFFL, TRIM31, KLHL22, CBFA2T2, ITGA3, KRT25, MGST2, RHBDF1, CRIP2, DFFA, UCP2, PKD1L1, LEPROTL1, DARS1, KCNS3, TNFRSF21, ALOX5, GOLGA2, IMMP2L, DENND1A, SMURF1, DCDC2, SLC25A6, PANK1, SHOC2, PXYLP1, OSGIN1, CTNNB1, GTPBP10, SLC24A2, DNAAF8, SLC15A2, WNT3A, TREM2, CANT1, SLC6A4, TRIM63, DENND4B, SWAP70, CARNMT1, PAK3, HNF4A, CHRNA10, MTHFD1, EID2B, PIGV, CAPN10, BCL2A1, DHX35, STX7, FGF8, SEC14L2, NIPSNAP2, SLC6A13, CDK5R1, MAVS, DDX1, DLGAP1, RHNO1, BCL2L2, RNF217, CTSV, BCAS3, LILRB4, COX11, REC8, TH, CHD1L, DNM2, ENTPD5, HEATR5B, CPB2, LAPTM5, PTPN6, SPRY2, ATP8A1, COMMD1, ECT2, HLA-A, VTI1B, LYN, GALNT2, PIAS2, RGS4, CNTN4, NDUFS2, KNG1, NAA80, PTP4A3, NCF1, NDUFB1, RRH, LY96, PTPRC, EGF, TMEM107, LRRTM2, SLC6A16, VPS9D1, CNP, MYD88, ATP5MGL, SARS1, DUSP3, CCDC85C, RAB43, HLA-DQB1, IFNK, NOC2L, ELMO2, ARL5C, MTURN, KCNJ16, PDPN, GATM, ATOH1, UFD1, HTN1, CDH17, FMO5, PAX6, PRELID1, L3MBTL3, DHRS7C, KLRD1, CYB561A3, PTEN, PLCE1, CD36, HPCA, SPTSSA, TGFB3, EPO, IQCJ-SCHIP1, NEDD9, TRADD, DMRT1, CDON, HLA-DOA, CHMP1B, CCNY, KCNAB3, JTB, SYAP1, GJA1, CBS, DAZL, MACF1, KHK, CACNB3, ZBP1, SPTLC3, SGPP1, IPO9, CYP2D6, AVP, PRKN, PKD1, SGO1, PLCL2, EYA3, PIN1, LPGAT1, POLE4, CARD10, MGAT4D, TFRC, MMP25, KCNJ2, RAB3B, VPS29, PHF13, PYCR1, P3H1, KMT5C, CAMLG, TRIM32, RORA, CD109, NOX3, FOXP1, SOCS4, VCP, TSSK1B, GSTP1, CHD4, NRP1, NRXN1, INHBA, C1QTNF8, GTF2A1L, GJB6, SLC8A2, ENO1, ZNHIT3, PIERCE1, SIRT1, KCNJ8, PCYT1B, P2RX7, CARD16, SYT9, TMEM135, OPHN1, TMEM115, RPUSD4, CLN3, GNAT2, MAP1LC3A, DDX21, SMAD3, MAP2K7, CPSF3, INPP1, IL6, TBK1, LCE4A, AVPR1B, RAET1G, TBXA2R, ID2, PLCB1, TRH, IFT122, NCOA1, ST6GALNAC5, COQ5, PHKB, DCP1A, ICE1, CAV1, RASA3, SEPTIN1, GPER1, FGF21, SLC22A8, DLX3, DGKQ, SEMA4D, OPRD1, ELAVL1, AICDA, WASF3, ERG, CCR5, GABRB3, TMEM131L, FLT4, GBP7, DYNC1H1, SMU1, SHH, CAPN2, COLEC12, TARS1, DRD2, FCER1G, TELO2, ILDR2, CD40, MAP2K6, CACNG6, DSG1, JUP, INKA2, SOX4, TNF, ENSA, ECE2, ENAH, VPS26B, PML, CCL16, ITIH2, RAB11A, PLEKHO2, OPN1MW, TYMS, RAD51, STX2, NAPEPLD, EMILIN1, CRHR1, TRPA1, YKT6, FOXP3, SIRPA, TTBK2, COA8, TRPM6, TAF8, XBP1, CDKN1B, GPR37, C1QB, CDKN2D, NOD2, MALRD1, SNAP25, OR1L1, SLC1A1, SHLD2, TNFRSF14, PGLYRP3, BMPR1A, ATG13, UFL1, H4C9, FKBPL, WFS1, TIMM17A, GABRA6, POU4F3, PRNP, ETAA1, TRIM71, PLA2G2A, BIRC2, CSK, ERAL1, DEFA1B, COBL, TCIRG1, CNOT1, NDC80, C8orf88, MYO1F, BACE2, DPEP1, CRYBA1, GOT1L1, DFFB, PNOC, SOX13, RASA1, FOXL1, ATP8B1, CXCL8, BRCA1, CSHL1, ASAH1, CPA4, PRKCI, DLGAP5, IHH, CDYL, SMC3, CD86, BGLAP, FREY1, NADK, MAPK9, COL2A1, SGK1, INTS9, ELOVL4, PKD2, CLEC6A, CARD8, POP5, CDKN1A, LTC4S, CD19, HLA-DRB1, BEST2, HLX, PLEKHH2, PDGFRB, GALNT18, CHD3, KIF25, CXCL9, GLB1, RPL41, EYA2, DDX47, CUBN, CCL26, OR2H2, ESR1, MMS19, HTT, CCL8, INHA, ATP5F1B, OR2AG2, TGM2, FEZF2, SCG3, POMT2, GHITM, PRDX4, PFN1, SHPRH, VEGFA, CCDC124, KLRC1, PKN1, BPGM, CD276, MAPK1, PDE6B, STK25, FKBP4, SLC7A6, SEPTIN2, PLA2R1, GABRG2, TAFA2, BMP7, FARSA, COPRS, CDK16, RUFY3, LTF, CNKSR1, RCN3, MAPKAPK2, CD44, DDR2, CD247, WDPCP, TNFAIP1, BRD7, BRCA2, ANGPTL3, PLPP3, SFTPD, ARID2, KIF2A, FGFR2, SLC9A9, MYLK2, TCF7L2, CEP170, IL2RG, MSX2, CD160, GSN, KIF18B, RHOG, USP33, JMJD6, BTBD10, SIPA1, CCNA1, HMOX1, SLC38A2, GRAP, SLC26A6, IL4, FLOT1, SLC26A3, EIF3K, LEP, NR2F1, CCL11, CEP104, CPNE5, H4C12, RAB44, PLCB2, SMARCA4, ELOC, FOXC2, TSPYL6, TTN, PDGFC, SNCA, CHD7, SLC45A4, MOV10L1, EHD3, TNFRSF11A, KLRC4, CYBRD1, SLFN11, ITGB3, RCAN1, TRIM8, CHSY3, BAG5, IFT20, PRKACA, CDK5RAP1, BIRC5, ATRAID
